Paper: PMC12141561 (part 2 of 2)
Source: Rummagene, which extracts columns of genes from supplementary tables. Genes are given as human symbols even where the study used another organism, and not in the table's order.

Column: mmc2.xlsx-Supp_Table_5-Cluster_4
Genes (126): MICB NCMAP MERTK MATN3 RCN3 COL11A2 TNC ERBB3 SLITRK6 SLC22A16 LILRA4 CRH DTX1 TMEM52 UST CD86 POLR2C FAP TP53 RAB18 NCAN SPINK8 CEMIP2 HS6ST3 NPTN IZUMO1 INSIG1 SMS COL1A1 CDH7 NDST1 GRN TMEM132D LRP4 ROGDI SEMA4G RAP2A MFAP5 F5 LCP1 BORCS5 CELA1 SEMA7A IL3RA SNCG MARCKSL1 LRFN3 BPNT2 SCO1 ADGRF5 LRFN2 ZFP91 MEIG1 DPYSL2 OLFM1 MGAT3 FUCA1 NLGN2 TMEM132A PHEX SCUBE3 POMGNT2 ACAN COX6C ADGRB2 ENTREP1 MUCL1 EPHB2 PTPRD LRRTM2 EXOSC3 B4GALT2 L3HYPDH IGF1 AOC2 SFTPD IDO1 CD247 TMEM132B LRRC15 NPTX2 COL9A1 NOVA1 CDH6 ROBO1 CD320 TLR3 FMOD PTN FDCSP DSTN STX17 IFNLR1 SERPINA3 SERPING1 DSCAM NRCAM HAPLN1 INHBA CBLIF OMG COL10A1 IBSP METTL2B GALNT14 COL2A1 CNTNAP2 LRP8 GOLM2 RNPEP LIFR NPTXR CD3E C1GALT1C1 LYRM1 GEMIN7 NLGN1 MMP13 OMD WTAP GFPT2 SCN3B TAFA1 BST1 IGF2 CNTN2

Column: mmc2.xlsx-Supp_Table_6-GrossMotor
Genes (86): MAGOH CYTH1 TNRC6B PSMA6 NACA BAG1 NUTF2 CFB RANGAP1 CUL3 HCAR2 UBA1 SMNDC1 EWSR1 PRDX1 CBX3 C1R PSME2 SGTA GGCT NFIA DSCAM F2 TCEA1 EXOSC3 DNAJC17 AREG TCEA3 BPNT2 NDP ETV4 ING1 UBE2Z FGF16 ATRN EEF1B2 FGF6 YBX2 PCK2 PPP2R1A HNRNPD C14orf93 MUSK YBX1 RHOD TCEA2 MAGOHB GDI1 ARID3A HBG2 GET3 ADPRS HNRNPAB MGAT5 VIP UBE2G1 CDH6 SRRT ATXN3 PFKM CDH23 IGF2R GCLM BLVRA GABARAP DDX39B PSMC3 NR3C1 CDH20 AZU1 PSIP1 FAP HDGF THG1L PGP KIF23 MRE11 PRPSAP1 REXO2 IFNL1 PDE1A CDON SCN2B SLC22A16 PSMA7 BIN3

Column: mmc2.xlsx-Supp_Table_6-FineMotor
Genes (48): ADAM23 CCK PUDP GALNT13 LRRC4 SPINK9 RABL6 TATDN3 PGD OTOR PGLS ENG SERPINE1 FN3K RAN LRRC4C SELE METAP2 GMPS STIP1 SLITRK1 ADAMTS1 BACH2 GLUL FAM171B TNXB CCT8 TCP1 DNAJB4 NSF VAMP1 C16orf54 THSD1 IL3RA PKLR CCNYL1 NUDT16 COMP CTPS1 EIF2S1 TIMD4 PHEX VSTM1 GLO1 TTL ANTXR1 MUSTN1 LCT

Column: mmc2.xlsx-Supp_Table_6-Age
Genes (387): C1QL2 HSP90AB1 RBM4 ADD2 PMM2 ASAH1 AAMDC SH3GL3 ARHGEF25 COL11A2 RABEP1 DSTN CD72 MARCKSL1 NUB1 HCN1 ALB PCNA MCAM VCPIP1 HNRNPF ARID3C HOXC11 IFT22 SH3GL2 SET PPP1R9B RHOT1 SCMH1 CA6 HGS XRCC6 STAT1 EPS15L1 HID1 ST3GAL2 EFHD2 TMEM132B CAMK2B COL10A1 TIMM13 PDIA4 UBLCP1 SNCG CERT1 USP8 BCAM TAF10 ACTN1 DR1 LY6G6C TMEM132A RAB3C HAPLN1 PIM1 DBT GALK2 IL17RB TGM4 NAT14 IDH1 KARS1 TFB2M UNC45A COL2A1 FAM241A RGS4 CNOT1 RPL12 ZAP70 PSMB9 GPHN SNRPG DLX4 PLCD1 CCL17 MITD1 PLA2G2E ART3 NRCAM EPHA4 RAB3D KERA ADM NFE2L2 ANGPTL1 SMAD2 TSR3 ACVRL1 ADGRB2 CP RPS4X TLNRD1 TGIF2 NKD2 CYCS RBM3 SMAP1 CAPN13 LINGO1 YAP1 PDIA6 ATP6V1C1 IFNAR1 IDI1 MMP10 DRG1 DHRS3 COPE GRN UST VCP NEGR1 COL1A1 COPS5 VPS53 NPS RAET1G NAPG SHC1 TAF15 SIRAL1 RPS25 LRRTM2 SAG SUMF1 LCK MTSS2 AGA RAB31 PANK1 RTN4RL1 PSG11 ARHGAP25 LRSAM1 FLII DEF6 FEV IGFALS PTPRD VTI1B COX5A ELL2 ISLR2 ACAN NT5C2 LEP MAP3K11 CHI3L2 ECRG4 LSM4 TRUB1 ADAM11 COL9A1 RPL5 KCNG4 MFAP5 PET117 PTGR3 METAP1 CABP7 EPHB2 CLMP CBL FOXM1 AGR3 SPINK14 RBPMS2 GRPEL1 MBNL1 MGP MATN3 BPI NIT2 RAF1 NAALADL1 CSNK1G2 WWP1 VAMP2 CASP10 CAMK2D PCDHGA10 FCRL1 RYK ACAT1 SCUBE3 NECAB1 PSMD11 GGA3 RACK1 PTN ELK3 SLCO5A1 IL36RN PTCHD3 POLR2M C1QTNF4 PSD TRMT6 RHOA FABP9 RPS6KA3 RAB6A OSBP CNTN3 SAMSN1 MITF MEP1A PRKCQ MLF1 MAD2L2 RAB1B CLEC1B EIF4G1 RELB CAMK2A MAT2A SNRPA PAGR1 HNRNPA1 STX17 NPTXR SEPTIN10 HNRNPA0 ALKAL2 GAB1 NDUFAF5 RPSA CRKL IRAK4 LRRC15 CCT5 PRMT2 ASAH2 FMOD THTPA INPP4A CIRBP RAPGEF1 CNOT9 AGFG1 TAFA1 DES CAPNS2 EGF TSG101 CFAP36 SHISAL2A NTRK3 CD86 RPL30 LZTFL1 SNX27 SRPK1 EEF1A1 NETO1 AMT TRABD2A TXNIP RIPK1 NCAN NECTIN4 HAT1 TJP1 PLD3 MYOC RECQL HSP90AA1 G3BP2 USP19 FNBP1 VSIG10 RPN1 KHDRBS2 NDUFAF2 PIP4K2B MMP13 TCF4 SCARA5 EIF3G CD55 GRIPAP1 SLC3A1 LMAN2L ASNS ATP6V1C2 NUDT16L1 CXorf38 FAM234B UBL4A STXBP4 TCP11 MPG ERH RPL26L1 SH2D1A USP4 XPO5 NMT2 DEFB135 EFNA3 PSG2 UBQLN2 PDPK1 COMMD9 GHRH HEPH AP1G2 IBSP TMPRSS11B IRAG1 YWHAB STAT3 BCL6 VAPA RAB32 MBNL2 RAB11B LIMK1 SSMEM1 B4GALT2 JPT2 CELA2A KIRREL2 LRFN1 TBC1D13 SIGLEC12 PTPRR IST1 CHMP3 CFD ATP2A3 HCLS1 ACADS DDX46 DNAI1 BMP8B BRICD5 OCRL NRP1 CNGB1 DAB2 WFDC3 WFDC10A UBQLN4 TMPO EPN1 PCK1 CCDC50 DLG2 ETFA TESC FRZB GLUD2 MAK16 OMD TMEM132D TMEM154 HS6ST3 JUP ECI1 AOC2 RAB8B EPHA5 ACSF2 UBXN4 EIF1B G3BP1 USP22 CILP TBPL1 NPTN CD47 SIRT1 HEXIM1 CST8 ABHD14A UBE2Q1 TOPBP1 GSTA4 UBE2I KLC1 NSDHL RANBP3 SUMO3 SCN3B CCDC107

Column: mmc2.xlsx-Supp_Table_6-Ashworth
Genes (39): BLVRB CA1 CD320 FAM3B EEF1D NOTCH3 DYNLRB1 HMBS C11orf68 SPON1 MMP7 IL6 NDUFA2 SCO2 CCL11 FBLN1 NFKB1 SH2D3C GAS1 SAMD4B HS6ST2 PSMD9 CA3 TP53 PHPT1 RAD51C KITLG CDK16 LILRA4 ZHX3 LIMD2 STX7 CLIC2 S100A9 MTHFSD DCC TMX3 CNRIP1 INPP5D

Column: mmc2.xlsx-Supp_Table_6-GrossMotor_FineMotor
Genes (25): STARD5 PSMB2 PPA1 HINT1 KDR CDH4 UBE2V1 FGF7 CDKL2 RPS27A GABARAPL1 TATDN1 ATF6 CCT7 SFTPD LANCL2 ULBP3 LANCL1 CSTB SNX15 OXSR1 AKR1A1 DPCD AMIGO1 PFDN4

Column: mmc2.xlsx-Supp_Table_6-Age_Ashworth
Genes (40): MACROD1 DDX6 HSD17B10 PNPT1 TACO1 DTX3L TFCP2L1 PZP MMAB PPP1CC PIH1D1 OXSM DARS2 FAF2 LTB4R GMEB2 SPG21 ACADVL MTIF3 SARS2 POU2AF1 UBASH3B CRAT DYNC1LI2 NCKIPSD KMO CSRP1 CGB3 RNF31 TBL2 ACOT13 TFAM ARL6IP1 GSTK1 LRRC59 APOBEC3G CSNK1G1 HSPE1 APOD NARS1

Column: mmc2.xlsx-Supp_Table_12-Brain
Genes (140): C1QA CDS1 MRPL10 STK11IP GJC2 COTL1 FAM193A ATOX1 TBC1D10A CD9 HNMT CTSD CA14 BLOC1S1 MTFR1L PIGS PPP1R21 RRAGD HEXA STX8 IDS SESTD1 RAP1A MAP4K4 GON4L PTS STOML2 FABP5 RRAS2 CLCN6 PACS2 SLC7A11 GUSB LUZP1 PIP4P1 SAR1B GFAP NAAA GALC FABP7 ALS2 BCAS1 GPT ARHGDIB PLA2G7 RNF141 LAMP1 CRYZ HAPLN2 LBR MSN UAP1L1 NDRG1 STXBP1 UGT8 HSPA2 CLDN11 EFNB3 H1-4 ARL8B GLTP DPP3 DPP7 SLC44A1 BMERB1 PREP BRI3 CPM TSPYL1 SLC12A2 RHOG CARHSP1 LGI3 NAPRT UNC13A GPRASP1 RAB5C GRIK3 CD82 ATP5F1D PGM5 TPP1 GRM1 ASPA C1QC PDCL SLC39A7 NAGA MESD MOG TRHDE CRYM CPE C1QB GJC3 PRR12 TOX4 EPDR1 POLB ERMN MRPS30 PPT1 GAP43 TMEM240 ARAP2 KCND2 ENO1 PLP1 GNA12 EMD ADPRH DGKG CTSA LRPAP1 GM2A MAN2B1 ATP5MJ PHF8 MAPT CDC42SE2 CRYAB PLLP CA2 TIAL1 MORF4L2 CPNE6 SCPEP1 ATP6V0C MOBP CTSZ PPP1R7 PER1 SYMPK NACAD PSMD7 PLCL1 DAAM2 RAB9A FABP3 SH3BGRL

Column: mmc2.xlsx-Supp_Table_12-Plasma
Genes (1760): KLHL41 AGFG1 ATXN3 CSTB THY1 CDH6 FCRL4 NSDHL PRPSAP1 PGP FOXM1 TOM1L2 CD47 CPTP KMO NMT2 HS6ST2 RAB27A SYT6 CTPS1 CA10 DHRS3 CA1 PCDH9 MLF1 AKR1B1 RAB18 FAP LYRM1 B3GNT2 ACE2 TCEAL5 RAB31 ART3 DGKB COL11A2 CAPN2 STAMBP SCMH1 SUGT1 C1R NOVA1 RAB11B NT5E DES GALNT13 THTPA RPS25 RAD23A A1BG RNASEH1 LCT POLR2C SEMA6A INPP4A GIMAP7 IGFALS CNGB1 EIF4A2 TMX3 HS3ST3A1 ECHDC1 CLMP KIRREL2 APRT TRDMT1 NQO2 EPOR PGPEP1 S100A4 ST8SIA1 IMPACT BIN3 TFPI DIAPH1 HCAR2 ENO2 HGD CNTN3 ST3GAL2 RRM2 NENF NFKB1 PSMG2 UBE2G1 CD93 MPST MBNL1 RAB3C KDSR SAMD4B PCK2 CSMD1 ACVR1 TMOD1 NLGN1 PTCHD3 EMILIN3 LMAN2L CEP112 PSG2 ATF5 NRP2 NGF HSD17B10 CDON HID1 IL17RE IFNLR1 TOPBP1 NPDC1 SNX8 INPP5D PDE5A STK10 RYK USP15 CAPNS2 OVCA2 INS TBK1 ANXA1 MYG1 SECTM1 LRIG3 PSMA5 RBM4 POMGNT2 GLRX3 PSG11 HK2 SSMEM1 LIPN PCBD1 PLPP4 MUSK PLXNB2 JMJD6 SLITRK5 SPIN1 MAT1A NT5C2 COXFA4L3 ETFA QSOX1 POU2AF1 VTN CDH23 GGA3 ARHGEF25 FASLG LINGO1 CCT7 SCGB1D1 TOM1L1 A4GALT WWP1 CLEC3B XPO5 PDE4C SYT1 TMPRSS11B ELAPOR1 NDUFA2 LYVE1 RANBP3 SMN1 NANS CA4 KLK6 UBE2K DNAJB4 DAPK1 SPINK8 RAB8B IL17RB FGL2 RBM23 TCP11L1 ABHD14A MFAP5 PURB TNFRSF21 SMC3 NUDT16 GABARAP CSF1R HEY1 SEMA3G METAP2 FEV SFRP4 TMEM154 CHAC2 PRPSAP2 DCTN2 CCL2 DHH ADM SMNDC1 FLRT2 BPIFB1 CASK DLX4 PFDN4 KIF23 SRC FOXRED1 NARS1 ANP32B TMCC3 PRKAR1B PLAU ETV2 CCL21 SHMT1 SLITRK6 CDH11 NELL2 FGFR1 TXNDC15 UBA1 TIPRL PDYN CBL MME RNF31 PPIC ENG B4GALT1 PET117 RPS10 PRSS8 DNAJB6 NOTCH2 RIDA CFL2 KRT6A CIAO1 UBE2R2 MAN1A2 MUCL1 VCP PF4 EIF1B LY6G6C SGTA IST1 UBE3A A4GNT GULP1 PCDHGA10 ERVV-1 SLITRK1 NOSIP FAM234B GMPR2 VPS28 SLCO5A1 NDUFAF5 SAA1 MED20 NUP35 PPIG RPL12 SPN FAM171A1 PDCD6IP METTL26 IZUMO1 NSL1 IGFBP7 HAPLN1 PLA2G12B PRDX1 PLA2G4A ANXA7 NUTF2 GAB1 ASL NDRG2 ANXA4 B4GALT6 SCO2 CAPN3 MAP3K11 FGF7 DDX39B CHTF8 HES1 PALMD SERPINE1 GAPDH UMOD DCTPP1 NRCAM ICAM5 DNAJC17 CNTN4 PROCR MICU2 MYBPH ATP6V1C2 DARS1 TGM2 ATE1 HRG CRABP2 CLIC2 CALB1 MATN3 QPCTL MIOX ABL2 CLEC1A RPL5 IRAG1 BMP7 L3HYPDH FSTL1 DPP8 CHST15 OMG REXO2 CHRD CHMP3 NPTXR C3 TLR3 BDNF NMRAL1 GRPEL1 DENND10 PTK7 TLL1 MYBPC2 CWF19L1 KIRREL1 DDX6 UBE2I LONP1 HAT1 CLYBL IL1R2 CILP2 DLG2 PPM1L CBX3 RECQL CAMK2B NDUFS4 TAFA1 ADGRB2 CRAT APOM IL21 BMP4 ACE ADH1C F5 TTN TBCEL EEF1D PRDX6 LILRA3 SOD3 UBASH3B CYB5R3 CCN2 GCHFR DAB2 DMTN ADAM11 PXYLP1 IGF1 CCDC50 SET EEF1A1 PLA2G2E CDH13 HLF DNAJB8 PNPT1 NIF3L1 TMEM132A TRMT61B EGF TXNDC5 YBX2 PLEKHO2 CD2AP PRCP TARS1 CCS HGS POFUT3 FCER1A CSTPP1 CIRBP SNX11 MGAT4C CPB2 PTPRD EPB41L1 KDR KPNA5 NCKIPSD ITGA2 SRGAP2 RAD23B CHST11 PSD PIH1D1 CD247 COX6C TNC DPCD ATP6V1C1 HNRNPF IL17RD RAB24 RTN4IP1 SELPLG USP22 CACNA2D3 MANSC4 NUDT16L1 SERPINF2 FRZB INHBA NIT2 PTGFRN CLEC4D LRFN2 DNAJC5B PRKCI HSPA1A TIE1 GALNT4 POLR2M CYTH3 ALDOA RPS4X GLDN NAPG PTN ADAM23 FCRL1 TIMD4 APOBEC2 WFDC3 DBNDD1 TNNI2 LACTB2 SPINK6 YBX1 UBQLN4 TRUB1 MMP2 CTRB2 IL13RA1 HEXIM1 UBE2Q1 BPI EIF2S1 PEBP1 PSMA6 PLXND1 RAC2 GLO1 CSNK1G1 AK1 THBS3 SPI1 MAFG ERBB3 FAM3C TIMM13 SEMA5A EPN1 ADA CIMIP6 ROGDI EWSR1 EHMT2 IL1RAP GSTK1 SNCG NDUFB4 MATN4 RGS13 SPINK14 CCDC69 BMP6 MSLN HHIP MRC2 CHKB ANXA10 RAPGEF1 DR1 RWDD4 PXDN LCK UBE2E1 ZNF696 LRRTM2 COL1A1 MACROD1 CCT5 BAGE3 MBNL2 SNRPG CCDC80 PGLS TMEM132B IRAK4 RAP2A CHMP4A MDP1 RTP4 APOA1 C1GALT1C1 UGDH DNM2 RPE GLIPR2 GBP5 BLVRB ERH EIF4E BAG1 HNRNPA0 EDN3 MTIF3 SPHK1 FGFR3 NID2 PUDP ADH6 UPK3BL1 PDGFB STARD10 THBS4 MEIG1 DNAJB2 EFNA5 VEGFC HBEGF FBLN1 GCK CDH20 TOX3 LAT TOMM20L TIMP2 BPNT1 PPCS COL6A3 AMT RFFL IGSF3 FNBP1 GALK2 PTPRU TKT GMEB2 CAND1 SRRT ENTPD2 TESC PCK1 ANTXR1 FGF6 PRKCG SLC30A3 SLC3A1 MAPK6 CCL1 OSBPL1A SBDS PDAP1 H1-2 PTGES3 RRAD HEXIM2 CDH4 ARMC3 ATP2A3 GUK1 HSP90AB1 UBXN4 BTG4 DNER CPN2 TGIF2 GMDS NSFL1C PDGFRL DYNLRB1 ROS1 TMEM132D RWDD1 SPON1 COL3A1 PLCD1 RAB32 NAP1L4 MEP1A PCBD2 C1QL2 ACBD6 COL5A1 BCL6 SH3GLB2 COX5A SPP1 KPNA6 TCTN2 NECAP2 MTHFD2 COL9A1 TMEM8B RNF149 TAFA2 DNAJC1 KCNE3 RAB5B MGP S100A10 CDH7 AARSD1 CDYL2 KLK8 STIP1 CD109 CYCS PCDHGA1 CCNYL1 TNFSF12 GABARAPL2 LTB4R TP53 NECTIN4 HOXC11 ST13 TCP11 C1QTNF4 SUMO2 FZD7 NRG3 RHOT1 DNAI1 METAP1 EIF3G COQ9 PLIN3 LIN7C CFAP36 APTX FGF16 PMM2 CELA1 AKR1C2 C1QTNF3 KCNAB2 CCK NFKBIE TAF15 PRND LILRB5 ACYP1 ZFP91 G3BP2 LDLRAD3 EIF5A SMAD2 ANGPTL1 AP2B1 SELL FAHD2A STAT5A FXYD6 CCDC107 GDF2 RNF25 CRKL PCNA MGAT5 GRN TFB2M PRPF18 UST COL2A1 UROS CLSTN1 PROS1 SLIT2 CD226 CD320 AFM TACO1 CA11 CASS4 CFD MEGF10 NPL AVEN ITGA5 ATF6 CSNK1G2 FMR1 COMP EBP PAFAH1B3 B3GAT1 LRTM2 HTR7 COPS5 THSD1 TYRO3 ADSS1 HTN1 IFNA10 CD72 CARS1 PABPN1 HSPBP1 XG LILRA4 MCAM CNRIP1 SCO1 FCN3 TCF4 CAPZB UBE2D4 UTS2 CTSC MAP1LC3A CLEC4C SEPTIN10 RCN3 CERT1 SDSL KYNU TNR NECTIN1 STMN4 NUB1 EPS15L1 TPM2 HCLS1 TCEA3 EVI2A NCF4 UBLCP1 IFT22 RGS8 RET MYL7 ATG4B VOPP1 AHSP CDH5 HEBP1 MYL6B CDSN EPHA4 NRDC HPGDS ADGRD1 HAVCR2 SPINT1 PPIA COL23A1 BCL2 MAN2B2 AGR3 RNPEP FAM171B KRT71 ADH7 MITD1 ADGRE5 C1orf162 FETUB KCTD15 ENOX1 TRABD2A KARS1 FANK1 VAMP2 HCN1 PDGFRA RGS4 DSCAM VAMP1 KLKB1 RAN UBA3 EIF3B CHP1 CDH8 NFIA IBSP EIF1AY SLIT3 LASP1 RHOD LANCL2 CCDC25 LRSAM1 BPGM GCDH GABBR2 APOD SCCPDH PPP1R9B COPE APEX1 UBE2C EIF4B PSMD11 CX3CL1 ADPRS PDCD6 MSMP PPME1 CHL1 PRG3 MICB FAM110A LRP8 GHRL RPS6KB1 CHI3L2 IFI16 AP1G2 RPSA CCDC126 TREML1 NCAN ZNF276 LRRC4B CD86 CD3E SH3GL2 SHC1 CFB RAB3D RANGAP1 HECW2 KERA CASTOR1 TCEA2 SYAP1 FGF8 INSIG1 KLK15 SCN3B AGER S100A12 TMEM132C LCN10 ACAN COL15A1 TCN1 HDAC2 SEZ6L2 TYK2 KIT THG1L UNC5B CD40LG METTL3 CIB1 ICAM2 SMS PSMB9 C11orf68 BPNT2 NAT14 MAP2K5 ECRG4 FLII UBE2V1 TYW5 FAHD1 SNX27 SPOCK2 CCDC134 TOP1 COLEC12 NOTCH3 PRIM1 LRFN3 ASPN PDLIM5 HS6ST3 ALDH1A3 JPT1 CILP NCMAP NFE2L1 DCXR RETNLB EGLN2 PIN1 GGT5 TES ALDH2 TRA2B IGF1R NKD2 PHEX ETV4 LRP10 ITIH5 TJP1 IGF2R NAGPA ENTPD1 VWC2 SIRT1 SIRAL1 FTCD BCHE ZFAND3 SHISAL2A NRXN3 MITF NAXE HSPE1 RPS3 FN1 PANK1 IL27RA LZTFL1 DDR2 LTO1 PGLYRP3 PDLIM3 VCAM1 THBS1 TNRC6B TNFSF13B IDI1 YJU2 CRH EOLA1 CNPY3 TTPAL SERPINB2 UBE2Z NPTX1 MAGOH BAG4 AIDA OMD RNF114 GZMK CUL3 SCARA5 TRMT6 MLEC UBE2V2 HINT1 CA3 NPTX2 OLFML3 LRP4 SEMA4G DDR1 PNOC FUCA1 EEF1AKMT1 SUMF1 ADAMTS1 PPIL1 NHEJ1 MAGIX VIT RAB6A NTM ELL2 PDIA4 TRIL GAS1 PA2G4 EIF5A2 ACHE TAF10 VAV3 SLC25A38 EEF1B2 RBM39 L1CAM RAET1G MYZAP MDH1 FGF12 DGCR6 PSMB2 TNFRSF14 FXYD2 IFNAR1 HSPG2 FBXO48 ING1 NPS COL9A3 CACNB4 XXYLT1 DDI2 ST3GAL1 STX17 SPCS1 TATDN3 ACOX1 RPS6KA6 LY9 VAPA NDST1 FARS2 LAMC2 VASN PCNP C14orf93 IP6K1 FHOD1 PCDH17 UBE2E3 LRRC32 NME4 CYTH1 MYBPC1 CELA2A ADH1A TPT1 IGSF8 METTL2B PPP3R1 CDK2 RFESD NDP RDH12 MNDA PSMA7 SELE GC NSF MAT2A YAP1 DECR2 RIPK1 CDKN2B TNNT2 LCP1 ENTREP1 H1-10 CLCNKB PLXNA1 CCL28 GAGE2B HOMER2 EPS8L2 ROBO1 GDAP1L1 CNTNAP5 SUB1 PLEKHF2 RABL6 PTPA MERTK MAG PLXDC2 DSTN CCL3 CDC42 COL6A1 DEFB132 GGCT GLP1R NTS IGDCC4 WDR18 LRRC15 PHOSPHO1 NAGLU ATG7 UBE2S IL36RN HNRNPD MYOC SDCBP2 FXR1 LRP1 FOXP4 CGB2 ADGRF5 NLGN2 AREG ANTXR2 CYRIB BMP8B MMP1 ST8SIA6 REG3A TLNRD1 ENSA GPD1L ITGB1BP2 ACADS PGRMC1 ECI1 APOBEC3G F11 EDA HOMER1 GLUL FCGBP CPQ CPLX3 NAT1 CCDC43 PPA1 AGAP2 TEK GABARAPL1 LMAN2 TGFBR3 IL2RG FN3K CXCL10 AKR1B10 LOXL3 CDH12 ISCU PLPBP BST1 RAP1GDS1 RAET1L LANCL1 FAF2 C16orf54 VIP CDH1 SMOC2 OTOR FOLH1 FLRT1 CKM POU6F1 G6PD HK1 FCGRT FABP9 ANKRD16 PPBP CTBP1 CAMK2D PRKCQ AMIGO1 TMEM221 MRE11 THAP11 NTRK2 ADGRE2 CHMP1B AASDHPPT TMEM52 EXOSC3 MAP2K3 KCNG4 HDGF SEMA5B PTGR3 GFPT2 NAA50 RPS6KA3 MYOM2 SNX15 NUDCD2 DYNC1LI2 TMPO DNM1L SAG SLC22A16 ENPP5 ATRN SCG5 ZWILCH NOTCH1 GNG11 ANGPT2 DDX46 DTD2 CEMIP2 PCDHGC3 LY75 LIMD2 EGFR ING4 RABGAP1L SOD1 STK3 EPHB1 FHIT DEFB135 PDGFA NECAB1 SAMSN1 CCL17 SLC6A14 CUZD1 SFTPD IL6 EGFLAM MOB1B STXBP4 PZP ERAP2 PLAUR BTC DTYMK GEMIN7 FDX2 BCL2L10 S100A9 FDCSP VCPIP1 AOC3 SERPINE2 SERPING1 CTNNB1 MTSS2 LRATD2 EPB41 PGAM2 NAALADL1 RHOA ERP29 CAPN9 RACK1 CADM1 TBL2 SCN2B GLUD2 DCN HPSE TMED10 TSN WNT3A ELK3 BTD MYL11 BCAM SDC3 CDC25A TNXB UBE2L3 IL19 NFU1 ACOT13 GMPS PPP3R2 CNTN6 PTH GGA1 CRTAC1 FAM20A PVRIG USP4 LSM4 AKR1C4 KL RGMB PURA FCN2 BMPR1A RAC1 FMOD SEMG1 C2CD2L RAB17 CNOT9 SNRPA GPX1 CRK EIF4G1 AGRN SMAD4 MMP7 ACAT2 NUDCD3 IGF2 VEGFA NUMB PAGR1 F2 SRPK1 HAGH PRG2 CBX1 DBT NDRG3 ACSF2 WFDC10A ROBO4 ACP5 GPR135 STARD5 ARID3A SLC26A11 RAB5A DRG1 ATIC ARL6IP1 CASQ1 DSG3 RABEP1 MBD1 FKBP4 RPL30 CSRP2 IL10RA PIK3C2A ULBP3 ATP6V1F PRPS2 ANTKMT HNRNPA2B1 CEP76 NFASC MAK16 RP9 RTCA NAPA TFIP11 TBC1D13 LRRC4 CCT8 CSRP3 UBL3 KLB GATAD1 KNG1 CTHRC1 ADD2 GOLM2 PPP1CC RPN1 RAD51C COL28A1 ALCAM RPS27A XRCC6 NTRK3 DCC EPHA5 YY1 TCP1 ANKRD2 NTNG1 PDIA6 ZFAND1 OCRL CABP7 PRDX3 PAWR GRIPAP1 TCEA1 USP14 SPG21 TBC1D24 PRPS1 IFNL1 TMEM70 DNAJC19 PSIP1 LIMK1 IFNG CYSRT1 PRKCZ LRATD1 AIP DNAJC16 RAF1 AGO2 CA6 TBC1D5 MMAB HSP90AA1 PLTP TFAM IL37 B4GALT2 MVD BRICD5 OXSR1 STAU1 CD248 NFE2L2 CHAD HBG2 RELB DPH7 LYPD3 ARHGAP25 LECT2 AAMDC CST5 GDI1 COL10A1 YARS1 EPHB2 PPIE EFNA3 CLEC1B WIF1 YWHAB HMGB2 VAV1 MXRA8 PIM1 ASAH2 GAS6 PPP2R1A SMAP1 SH2D3C SH2B3 OLFM2 AHSG RDX KTI12 SEMA3A GLTPD2 PNP IL3RA CBLIF CAT RDH10 SRGN IGBP1 FZD5 MAP1LC3B HDHD2 ASNS PBRM1 SUN3 EQTN CD14 ADAM22 FAM3B NACA KITLG EVA1C LTBP4 HPD PCBP2 BOC SUMO3 IL6ST ADCYAP1R1 MAD2L2 GSTO1 ALB TSG101 VPS53 SH2D1A SIGLEC12 AOC2 ADAMTS13 GFUS NEGR1 DARS2 CDKL2 ADGRL3 DNAJB1 ASB9 STMN2 IL11RA SBSN PIN4 LSAMP ADAMTSL2 RPL26L1 NRP1 BAMBI PKLR SURF1 NR3C1 TSR3 C1orf50 RAD51 RAB1B AGO3 SH3GL3 PDCD5 SEMA4C LRRC4C MMP16 PTPRJ KLC1 MET GALNT14 VPS25 PCBP3 PSMG3 MDGA2 PRTG EPHA2 EIF3J GET3 AZU1 MMP13 TPI1 PTPN11 PIP4K2B GPNMB VSIG10 TPGS2 PDE1A CLU KLK14 GDI2 IDH1 RTN4RL1 ARID3C SERTAD3 G3BP1 WNK1 JPT2 COX7A2L SCUBE3 RILP FASN LIFR ACAT1 BOLA3 THOP1 GPHN AMIGO2 GRB7 CASP10 TRIAP1 LRRC59 GIP HMBS PRSS27 SMOC1 AGFG2 DTX1 DYNLL2 ZNF483 MLANA PADI4 OSBP TSSC4 CCDC9 CCL11 SEMA6D SEMA6B HAMP PLXNC1 C1QTNF5 SCP2 ALKAL2 MINPP1 MGAT3 ISLR2 UROD LRFN1 MMP8 PGD ACVRL1 UBE2N OLFM1 RFC4 SPARCL1 CDK16 OLA1 MTHFSD MASP1 UBL4A ASPSCR1 PAK3 RAB37 TPPP2 MPG GZMB WNK3 IDO1 SCARF2 ISOC1 SPINK9 SIRAL2 RP2 BACH2 PFKM CLSTN2 VTA1 ROBO2 GSN UNC5C QTRT1 AP2A2 FGR GCLM SERPINA3 PAM CST8 NMRK2 FLT4 IL18 CD209 CXorf38 IRF3 IFNGR1 KLK12 CRHBP CP CELF2 SARS2 VSTM1 PGAM1 RPS20 NPTN S100A6 MCTS1 TATDN1 LARGE1 ACADVL RAD51D PTRHD1 CCL20 QSOX2 OXSM PSMC3 ZHX3 PRMT2 TXNIP RBPMS2 ARHGAP36 FGFBP1 CSNK2A1 IMPDH1 EFHD2 CAMK2A ERO1B BORCS5 JUP BTLA EFNA2 FAM241A ACTN1 PDPK1 EMC8 SRI CPNE1 RBP2 PTPRR SERPINB1 VEGFD MATN2 DTX3L DHRS11 WTAP COMMD9 SNX7 CNTNAP2 GHRH MRPL50 CD27 NDUFAF2 CFHR1 KHDRBS2 DKKL1 NRAS USP19 HSPB3 LILRB3 TBPL1 UBB NCOA7 GZMA SOD2 UBQLN2 LTBR MMP10 TBC1D20 MAPK9 LEP INSR HNRNPA1 CGB3 PHGDH HEPH MARCKSL1 PSMD9 CD55 RAB23 TGM4 STAT3 DNAJA4 ALDH1A1 SNCA UBAC1 TFCP2L1 ST6GALNAC2 SOST UGT2A1 CST3 PENK HPCAL1 CHMP2A CAPN13 MOCS3 MAGOHB OPCML PDXP DPYSL2 NETO1 BAD RAC3 L3MBTL2 KREMEN1 NEO1 BLVRA PLS1 RANBP1 GATM CBLN4 DPP6 KCTD7 CD58 INPP5E PPIH ELFN2 EIF4A3 CBLN2 ESRRA HNRNPAB HNRNPH1 LRRC20 LUM MUSTN1 UNC45A CNOT1 KPNB1 CXCL11 C1orf116 CACNB3 ZAP70 CCN4 ADGRB1 LILRB1 DEF6 H6PD

Column: mmc2.xlsx-Supp_Table_12-Brain_Plasma
Genes (45): PSME2 PLD3 MAPK1 CNP ACYP2 ARSB ALDH1B1 STX7 CNTN2 QDPR DBI USP8 AGA ATP1B3 ARL8A ASAH1 PSME1 PARK7 RBM3 VTI1B CHGA STAT1 CTSB AK5 PIP4K2A NUDT2 NEU1 GALNS SORD TTL GNS TPPP3 ACTN2 CSRP1 AKR1A1 CLIC4 SEMA7A ENPP6 HPRT1 PHPT1 HEXB EDIL3 JAM3 GLB1 GSTA4
